Paper: PMC4982521
Source: Rummagene, which extracts columns of genes from supplementary tables. Genes are given as human symbols even where the study used another organism, and not in the table's order.

Column: grsb-10-2016-073.nxml--GENE_SYMBOL
Caption: of SFN, 6-MSITC, and 6-MTITC on the expression of genes mediated by Nrf2 pathway (**Table 4**)  List of genes involved in the Nrf2-mediated oxidative stress pathway by SFN, 6-MSITC, and 6-MTITC in IMR-32 cells(A) Upstream regulatorsACTIN (ACTA1)ATF4BACHc-FOS (FIGF)c-MAF (MAF)CBP (CREBBP)ERK1/2 (MAP2K1)FRA1 (FOSL1)JUNMAFFP300 (EP300)(B) Genes coding antioxidant proteinCATFTH1FTLGPX2GSRHO1 (HMOX1)PRDX1SODSQSTM1TRXD1 (TXNRD1)TXN(C) Genes coding metabolizing enzymesAFAR (AKR7A2)AKR1C1AKR1C2AKR1C3AOX1CBR1CYP1ACYP2A (CYP2A13)CYP2C (CYP2C18)CYP3A (CYP3A4)CYP4A (CYP4A11)EPHX1FMO1GCLCGCLMGST (GSTA1)NQO1UGTMRP1 (ABCC1)SR-BI (SCARB1)(D) Genes coding chaperones and stress response proteinsHSP22 (HSPB8)CCT7CLPPERP29FKBP5HERPUD1HSP40 (DNAJB4)HSP90 (HSP90B1)PPIBPTPLAD1(E) Genes coding ubiquitination-related factorsHIP2 (UBE2K)PSM (PSMA1)UB2R1 (UBE2R2)UBB (UBA52)USP14VCP
Genes (5): AKR1C1, GCLM, GSR, NQO1, TXNRD1

Column: grsb-10-2016-073.nxml--GENE_INVOLVED
Genes (33): ACOT7, AKR1C1, AKR1C2, AKR1C3, AOX1, ATF4, CAT, CBR1, CCT7, CLPP, EPHX1, ERP29, FKBP5, FMO1, FTH1, FTL, GCLC, GCLM, GPX2, GSR, HACD3, HERPUD1, JUN, MAFF, NQO1, PPIB, PRDX1, SLC35A2, SOD1, SQSTM1, TXN, USP14, VCP
